Paper: PMC6980692
Source: Rummagene, which extracts columns of genes from supplementary tables. Genes are given as human symbols even where the study used another organism, and not in the table's order.

Column: v1.xml-Table_1-Cysteine
Genes (30): KRTAP17-1 KRTAP4-1 KRTAP4-11 KRTAP4-12 KRTAP4-2 KRTAP4-3 KRTAP4-4 KRTAP4-5 KRTAP4-6 KRTAP4-7 KRTAP4-8 KRTAP4-9 KRTAP5-11 KRTAP5-3 KRTAP5-6 KRTAP5-7 KRTAP5-8 KRTAP5-9 KRTAP9-1 MT1B MT1E MT1F SCYGR1 SCYGR2 SCYGR3 SCYGR4 SCYGR5 SCYGR6 SCYGR7 SCYGR8

Column: v1.xml-Table_1-Lysine
Genes (17): HAVCR1 KLF18 MUC12 MUC16 MUC17 MUC19 MUC2 MUC21 MUC22 MUC3A MUC3B MUC5AC MUC5B MUC6 MUCL1 PRG4 TMEM123

Column: v1.xml-Table_1-Unnamed_4
Genes (28): C19orf53 CYLC1 CYLC2 FAM133A FAM133B FAM32A FAU H1-0 H1-1 H1-2 H1-3 H1-4 H1-5 HMGN1 HMGN2 HMGN4 LLPH RPL29 RPL35 RPL36A RPL38 RPL41 RPS25 SERF2 SREK1IP1 TMA7 TMSB4X TRDN

Column: v1.xml-Table_1-Unnamed_6
Genes (25): BIK BPIFA1 CYB561D2 GP1BB IGFALS IL11 IL27 LRRC32 MT-ND3 MT-ND4L MYMX NRM SCGB3A2 SFT2D3 SFTA2 SLC33A2 SLC35A4 SLC39A5 SMIM40 TMEM140 TMEM203 TMEM216 TMEM35B TMEM82 TSPO2
